Source: Rummagene, which extracts columns of genes from supplementary tables. Genes are given as human symbols even where the study used another organism, and not in the table's order.

Genes (152): A1BG, A2M, ABCF3, ACSL4, ACTB, ACTN4, AFM, AHSG, AKR1A1, AKR1E2, ALB, AMY1A, AOC3, APMAP, APOA1, APOA4, APOB, APOH, APOM, BHMT, C3, C4A, C5, C9, CD109, CDH13, CFAP100, CFB, CFI, CGAS, CHMP4A, CLEC3B, COL1A1, COL1A2, COL2A1, COL3A1, COL5A1, COL6A1, COMP, COTL1, CP, CPB2, CPN1, CTSZ, CYB5R4, CYC1, DHX38, EEF1A1, EFEMP1, ENO1, F10, F2, FABP1, FBLN1, FGB, FGG, FMOD, FN1, GC, GOLM1, GSN, H1-5, H2AC4, H2BC12, H3C1, H4C1, HBA1, HBB, HEXA, HGFAC, HPD, HSP90AA1, HSPA8, HSPG2, ICOSLG, IGF2, IGF2R, IGLL5, IL1RAP, ITIH1, ITIH2, ITIH3, ITIH4, KHDRBS3, KNG1, KPNB1, KRT1, KRT10, KRT14, KRT16, KRT17, KRT2, KRT5, KRT6A, KRT6B, KRT73, KRT8, KRT9, LAMP2, LDHA, LRP1, LTF, LUM, MASP1, MRPS16, MST1, MTREX, MYH14, NCAM1, NME1, OGN, PAK3, PARD3, PCBD1, PEPD, PGAM2, PGLYRP2, PLG, POSTN, PPIA, PRDX1, PRDX2, PRIM2, PRSS1, PZP, RBP4, SERPINA1, SERPINA7, SERPINC1, SERPIND1, SERPINF1, SERPINF2, SPARC, TCIRG1, TESK2, TF, TG, TGFBI, THBS1, THBS4, TPI1, TPM3, TRAP1, TRIM56, TUBA1B, UBB, VCL, VIM, VNN2, VTN, YARS1, YWHAZ
Column: EMMM-15-e17907-s011.xlsx-Pg1-Senescesce-Unnamed_2
Caption: that a total of 21 proteins are exclusively expressed in siSC (Fig 3I, Dataset **EV4**)  Dataset EV4  Click here for additional data file

Genes (222): A1BG, A2M, ACAD10, ACADM, ACO1, ACTB, ACTN4, AFM, AHCTF1, AHNAK, AHSG, AKR1A1, AKR1E2, ALB, ALDH7A1, ALDOA, ALDOB, AMY1A, ANXA4, AOC3, APMAP, APOA1, APOA4, APOB, APOH, APOM, APP, ASCC2, BHMT, C3, C4A, C5, C7, C8B, C9, CALM1, CALU, CCDC47, CD109, CDH2, CDH6, CFAP100, CFB, CFH, CFI, CHMP4A, CLEC3B, CLYBL, CNOT11, CNTN1, COL11A1, COL1A1, COL1A2, COL2A1, COL3A1, COL5A1, COL6A1, COMP, COTL1, CP, CPB2, CPN1, CTSZ, CYB5R4, DCD, DDX39A, EEF1A1, EEF2, EFEMP1, EGFR, ENO1, ERICH1, ETHE1, F10, F2, FABP1, FBLN1, FBLN5, FEN1, FGB, FGG, FMOD, FN1, FSTL1, GAPDH, GC, GOLM1, GSN, H2AC4, H4C1, HBA1, HBB, HBE1, HEXA, HGFAC, HNRNPA2B1, HPX, HSP90AB1, HSP90B1, HSPA5, HSPA6, HSPA8, HSPG2, IARS2, ICOSLG, IGF2, IGF2R, IGFBP7, IGLL5, IL18, IL1RAP, ITGB1, ITIH1, ITIH2, ITIH3, ITIH4, KNG1, KPNA5, KRT1, KRT10, KRT13, KRT14, KRT16, KRT17, KRT19, KRT2, KRT20, KRT4, KRT5, KRT6A, KRT6B, KRT73, KRT78, KRT9, LAMB1, LAMP2, LDHA, LMNA, LRP1, LTF, LUM, MDH1, MDN1, MKI67, MOV10, MRPS16, MST1, MTG1, MYH14, NCAM1, NCKAP1, NID1, NME1, NME2, NRP1, NUCB1, OGN, PAK3, PARD3, PCBD1, PCCB, PEPD, PES1, PFN1, PGAM2, PGLYRP2, PLG, POSTN, PPIA, PRDX1, PRDX2, PRDX4, PRDX6, PROS1, PRPH, PRSS1, PSAP, PSMB6, PSMD1, PTPN12, PZP, QSOX1, RAB3GAP2, RBP4, SCIN, SERPINA1, SERPINA4, SERPINA7, SERPINC1, SERPIND1, SERPINF1, SERPINF2, SH3BGRL3, SHBG, SPARC, SPARCL1, SRSF2, SYK, TESK2, TF, TG, TGFBI, THBS1, THBS4, TLN1, TNC, TPI1, TPM2, TRIM56, TTR, TUBA1B, TUBB4A, UBB, VCL, VIM, VNN2, VPS26A, VTN, XPNPEP3, YWHAE, YWHAQ, YWHAZ
Column: EMMM-15-e17907-s011.xlsx-Pg-2-Repair-Unnamed_1
Caption: that a total of 21 proteins are exclusively expressed in siSC (Fig 3I, Dataset **EV4**)  Dataset EV4  Click here for additional data file

Genes (185): A2M, ABR, ACP6, ACTR2, ACTR3, AHCY, AKR1A1, ANXA2, ANXA6, APEX1, ARCN1, ARPC1B, ARPC2, ARPC5, ATIC, ATP6V1B2, B4GALT1, BASP1, BST1, C1QBP, CALR, CAND1, CARS1, CASP3, CASP6, CCT2, CCT3, CCT6A, CCT8, CD44, CDC5L, CDH13, CFDP1, CFI, CFL1, CHORDC1, CKAP4, CLIC1, CLIC4, CLTA, CNDP2, COL12A1, COL18A1, COL7A1, COPB1, COTL1, CSTB, CTHRC1, CTSB, DDX1, DNAJB1, EEF1E1, EEF1G, EFEMP2, EIF4E, EIF4EBP1, ELAVL1, ERP29, ESD, ETF1, FAM3C, FBL, FBN2, FLNC, GFPT1, GFRA1, GJA1, GRN, GSTO1, HK2, HMGN2, HSPA5, IARS1, ICAM1, IGFBP5, IL18, IMPDH2, IRF5, ITGAV, ITGB1, KPNB1, LACTB, LDHA, LGALS3, LGALS3BP, LMAN1, LMAN2, LSM8, LTBP2, MACROH2A1, ME2, MGST2, MIF, MINPP1, MMP9, MSH2, MSN, MTPN, MVD, MYO1F, NASP, NES, NME1, NRAS, NUCLEOLIN, NUP155, PAFAH1B2, PAICS, PCNA, PDCD5, PDCD6, PDLIM7, PGD, PGM1, PLAT, PMPCA, POLR2B, POR, PPIA, PPP1R14B, PRDX1, PRDX2, PRKAR1A, PROCR, PSMA4, PSMA5, PSMB1, PSMB3, PSMC2, PSMD11, PSMD2, PSMD3, PTBP1, PVR, QPRT, RAB10, RAB5C, RAC1, RACGAP1, RAN, RBMS2, RHOC, RNASET2, RNH1, RNPEP, RNPS1, RPL7A, RPS5, RRM2, RUVBL1, S100A11, S100A4, S100A8, SCARB2, SDAD1, SERPINE1, SERPINE2, SF3B3, SFPQ, SH3BGRL3, SOD2, SPON1, SRP72, TALDO1, TCP1, TFG, TFPI2, TGFB1, THBS2, TIMP1, TNPO1, TOMM70, TPBG, TPM3, TYMS, UGDH, USP14, USP5, VASP, VCP, WARS1, XPO5, XRCC5, YWHAH, YWHAZ
Column: EMMM-15-e17907-s015.xlsx-Sheet1-SASP_components
Caption: nerves (180 days), were previously reported as SASP‐related genes (Fig EV2A and B, Dataset **EV3**)  Dataset EV3  Click here for additional data file

Genes (199): A2M, ABR, ACP6, ACTR2, ACTR3, AHCY, AKR1A1, ANXA2, ANXA6, APEX1, ARPC1B, ARPC2, ARPC5, ATIC, ATP6V1B2, B4GALT1, BASP1, BST1, C1QBP, CALR, CAND1, CARS1, CASP3, CASP6, CBX5, CCT2, CCT3, CCT6A, CCT8, CD44, CDC5L, CDH13, CFDP1, CFI, CFL1, CHORDC1, CKAP4, CLIC1, CLIC4, CLTA, CNDP2, COL12A1, COL18A1, COL7A1, COPB1, COTL1, COX5B, CSTB, CTHRC1, CTSB, DDX1, DNAJB1, DPP7, EEF1E1, EEF1G, EFEMP2, EIF4E, EIF4EBP1, ELAVL1, ERP29, ESD, ETF1, FAM3C, FAP, FBL, FBN2, FLNC, GAS6, GFPT1, GFRA1, GJA1, GRN, GSTO1, HEXB, HK2, HMGN2, HSPA5, IARS1, ICAM1, IGFBP5, IL18, IMPA1, IMPDH2, IRF5, ITGAV, ITGB1, KPNB1, LACTB, LDHA, LGALS3, LGALS3BP, LMAN1, LMAN2, LSM8, LTBP2, MACROH2A1, ME2, MGST2, MIF, MINPP1, MMP9, MSH2, MSN, MTPN, MYO1F, NASP, NES, NME1, NPC2, NRAS, NUCLEOLIN, NUP155, OSTF1, PAFAH1B2, PAICS, PCNA, PDCD5, PDCD6, PDLIM7, PGD, PGM1, PIGK, PLAT, PLOD1, PLTP, PMPCA, POLR2B, PPIA, PPP1R14B, PRDX1, PRDX2, PRKAR1A, PROCR, PSMA4, PSMA5, PSMB1, PSMB3, PSMC2, PSMD11, PSMD2, PSMD3, PTBP1, PVR, QPRT, RAB10, RAB5C, RAC1, RACGAP1, RAN, RBMS2, RHOC, RNASET2, RNH1, RNPEP, RNPS1, RPL7A, RPS5, RRM2, RUVBL1, S100A11, S100A4, S100A8, SCARB2, SCYL1, SDAD1, SERPINE1, SERPINE2, SF3B3, SFPQ, SH3BGRL3, SNX6, SOD2, SORD, SPON1, SRP72, TALDO1, TCP1, TFG, TFPI2, TGFB1, THBS2, THY1, TIMP1, TNPO1, TOMM70, TPBG, TPM3, TXNL1, TYMS, UGDH, USP14, USP5, VASP, VCP, WARS1, XPO5, XRCC5, YWHAH, YWHAZ
Column: EMMM-15-e17907-s015.xlsx-Sheet1-Unnamed_9
Caption: nerves (180 days), were previously reported as SASP‐related genes (Fig EV2A and B, Dataset **EV3**)  Dataset EV3  Click here for additional data file

Genes (213): A2M, ABR, ACP6, ACTR2, ACTR3, AGRN, AHCY, AKR1A1, ANXA2, ANXA6, APEX1, ARCN1, ARPC1B, ARPC2, ARPC5, ATIC, ATP6V1B2, B4GALT1, BASP1, BST1, C1QBP, C7, CALR, CAND1, CASK, CASP3, CASP6, CBX5, CCT2, CCT3, CCT6A, CCT8, CD44, CDC5L, CDH13, CFDP1, CFI, CFL1, CHORDC1, CKAP4, CLIC1, CLIC4, CLTA, CLU, CNDP2, COL12A1, COL14A1, COL18A1, COL7A1, COPB1, COTL1, COX5B, CSTB, CTHRC1, CTSB, DDX1, DNAJB1, DPP7, EEF1E1, EEF1G, EFEMP2, EIF4E, EIF4EBP1, ELAVL1, ERP29, ESD, ETF1, FAM3C, FAP, FBL, FBLN5, FBN2, FLNC, GAS6, GFPT1, GFRA1, GJA1, GRN, GSTO1, HEBP2, HEXA, HEXB, HK2, HMGN2, HSPA5, IARS1, ICAM1, IGFBP5, IL18, IMPA1, IMPDH2, IRF5, ITGAV, ITGB1, KPNB1, LACTB, LDHA, LGALS1, LGALS3, LGALS3BP, LMAN1, LMAN2, LSM8, LTBP2, MACROH2A1, ME2, MGST2, MIF, MINPP1, MMP9, MSH2, MSN, MTPN, MYH10, MYO1F, NASP, NES, NME1, NPC2, NRAS, NUP155, PAFAH1B2, PAICS, PCNA, PDCD5, PDCD6, PDLIM7, PFN2, PGD, PGM1, PIGK, PLAT, PLOD1, PLTP, PMPCA, POLR2B, PPIA, PPP1R14B, PRDX1, PRDX2, PRKAR1A, PRKRA, PROCR, PSMA2, PSMA4, PSMA5, PSMB1, PSMB3, PSMC2, PSMD11, PSMD2, PSMD3, PTBP1, PVR, QPRT, RAB10, RAB5C, RAC1, RACGAP1, RAN, RBMS2, RHOC, RNASET2, RNH1, RNPEP, RNPS1, RPL7A, RPS5, RRM2, RUVBL1, S100A11, S100A4, SCARB2, SDAD1, SDF4, SERPINE1, SERPINE2, SERPING1, SF3B3, SFPQ, SH3BGRL3, SNX6, SOD2, SORD, SPON1, SRP72, STARD3NL, TALDO1, TCP1, TFG, TFPI2, TGFB1, THBS2, THY1, TIMP1, TNPO1, TOMM70, TPBG, TPM3, TSPAN3, TXNL1, TYMS, UGDH, USP14, USP5, VASP, VCP, VPS35, WARS1, XPO5, XRCC5, YWHAH, YWHAZ
Column: EMMM-15-e17907-s015.xlsx-Sheet1-Unnamed_10
Caption: nerves (180 days), were previously reported as SASP‐related genes (Fig EV2A and B, Dataset **EV3**)  Dataset EV3  Click here for additional data file

Genes (211): A2M, ABR, ACP6, ACTR2, ACTR3, AGRN, AKR1A1, ANXA2, ANXA6, APEX1, ARPC1B, ARPC2, ARPC5, ATP6V1B2, B4GALT1, BASP1, BST1, C1QBP, C7, CALR, CAND1, CASK, CASP3, CASP6, CBX5, CCT2, CCT3, CCT6A, CCT8, CD44, CD81, CDC5L, CDH13, CFDP1, CFI, CFL1, CFL2, CHORDC1, CKAP4, CLIC1, CLIC4, CLTA, CLU, CNDP2, COL11A1, COL12A1, COL18A1, COL7A1, COPB1, COTL1, COX5B, CSTB, CTHRC1, CTSB, DDX1, DNAJB1, EEF1E1, EEF1G, EFEMP2, EIF4E, EIF4EBP1, ELAVL1, EPRS1, ERP29, ESD, ETF1, FAM3C, FAP, FBL, FBLN5, FBN2, FLNC, GAS6, GFPT1, GFRA1, GJA1, GRN, GSTO1, HEBP2, HEXA, HEXB, HK2, HMGN2, HSPA5, ICAM1, IGFBP5, IL18, IMPA1, IMPDH2, ITGAV, ITGB1, KPNB1, LACTB, LDHA, LGALS1, LGALS3, LGALS3BP, LMAN1, LMAN2, LSM8, LTBP2, MACROH2A1, ME2, MGST2, MINPP1, MMP9, MSH2, MSN, MTPN, MYH10, MYO1F, NASP, NES, NME1, NPC2, NRAS, NUP155, PAFAH1B2, PAICS, PCNA, PCOLCE, PDCD5, PDCD6, PDLIM7, PFN2, PGD, PGM1, PIGK, PLAT, PLOD1, PLTP, PMPCA, POLR2B, PPIA, PPP1R14B, PRDX1, PRDX2, PRKAR1A, PRKRA, PROCR, PSMA2, PSMA4, PSMA5, PSMB1, PSMB3, PSMC2, PSMD11, PSMD2, PSMD3, PTBP1, PVR, QPRT, RAB10, RAB5C, RAC1, RACGAP1, RAN, RBMS2, RHOC, RNASET2, RNH1, RNPEP, RNPS1, RPL7A, RPS5, RRM2, RUVBL1, S100A11, S100A4, SCARB2, SDAD1, SDF4, SERPINE1, SERPINE2, SERPING1, SF3B1, SF3B3, SFPQ, SH3BGRL3, SNX6, SOD2, SORD, SPON1, SRP72, STARD3NL, TCP1, TFG, TFPI2, TGFB1, THBS2, THY1, TIMP1, TNPO1, TOMM70, TPBG, TPM3, TSPAN3, TXNL1, TYMS, UCHL1, UGDH, USP14, USP5, VASP, VCP, VPS35, WARS1, XPO5, XRCC5, YWHAH, YWHAZ
Column: EMMM-15-e17907-s015.xlsx-Sheet1-Unnamed_11
Caption: nerves (180 days), were previously reported as SASP‐related genes (Fig EV2A and B, Dataset **EV3**)  Dataset EV3  Click here for additional data file

Genes (204): A2M, ABR, ACP6, ACTR2, ACTR3, AGRN, AHCY, AKR1A1, ANXA2, ANXA6, APEX1, ARPC1B, ARPC2, ARPC5, ATP6V1B2, B4GALT1, BASP1, BST1, C1QBP, C7, CALR, CAND1, CARS1, CASK, CASP3, CASP6, CBX5, CCT2, CCT3, CCT6A, CD44, CDC5L, CDH13, CFDP1, CFI, CFL1, CHORDC1, CKAP4, CLIC1, CLIC4, CLTA, CLU, CNDP2, COL12A1, COL18A1, COL7A1, COPB1, COTL1, COX5B, CTHRC1, CTSB, DDX1, DNAJB1, EEF1E1, EEF1G, EFEMP2, EIF4EBP1, ELAVL1, ERP29, ESD, ETF1, FAH, FAM3C, FAP, FBL, FBLN5, FBN2, FLNC, GAS6, GFPT1, GFRA1, GJA1, GPX3, GRN, GSTO1, HEBP2, HEXA, HEXB, HK2, HMGN2, HSPA5, ICAM1, IL18, IMPA1, IMPDH2, IRF5, ITGAV, ITGB1, KPNB1, LACTB, LDHA, LGALS1, LGALS3, LGALS3BP, LMAN1, LMAN2, LSM8, LTBP2, LTBP4, MACROH2A1, ME2, MGST2, MINPP1, MMP9, MSH2, MSN, MTPN, MYH10, MYO1F, NASP, NES, NME1, NNMT, NPC2, NRAS, NUCLEOLIN, NUP155, PAFAH1B2, PAICS, PCNA, PCOLCE, PDCD5, PDCD6, PDLIM7, PGD, PGM1, PIGK, PLAT, PLOD1, PLTP, PMPCA, POLR2B, PPIA, PPP1R14B, PRDX2, PRKAR1A, PROCR, PSMA2, PSMA4, PSMA5, PSMB1, PSMC2, PSMD11, PSMD2, PSMD3, PTBP1, PVR, QPRT, RAB10, RAC1, RACGAP1, RAN, RBMS2, RETSAT, RHOC, RNASET2, RNH1, RNPEP, RNPS1, RPL7A, RPS5, RRM2, RUVBL1, S100A11, S100A4, S100A8, SCARB2, SCYL1, SDAD1, SDF4, SERPINE1, SERPINE2, SERPING1, SF3B3, SFPQ, SH3BGRL3, SNX6, SOD2, SORD, SPON1, SRP72, TCP1, TFG, TFPI2, TGFB1, THBS2, THY1, TIMP1, TNPO1, TOMM70, TPBG, TPM3, TXNL1, TYMS, UCHL1, UGDH, USP14, USP5, VASP, WARS1, XPO5, XRCC5, YWHAH, YWHAZ
Column: EMMM-15-e17907-s015.xlsx-Sheet1-Unnamed_12
Caption: nerves (180 days), were previously reported as SASP‐related genes (Fig EV2A and B, Dataset **EV3**)  Dataset EV3  Click here for additional data file

Genes (168): A2M, ABR, ACP6, ACTR2, ACTR3, ADD3, APEX1, APP, ARPC1B, ARPC2, ARPC5, ATIC, ATP6V1B2, AUH, BST1, C1QBP, C7, CAND1, CASP3, CBX5, CCT2, CCT3, CCT6A, CCT8, CD44, CD59, CDC5L, CDH13, CFDP1, CFI, CHORDC1, CLIC1, CLIC4, CLTA, CLU, CNDP2, COL7A1, COPB1, CTHRC1, CTSB, DDAH2, DDX1, DNAJB1, ECH1, EIF4A2, EIF4E, ELAVL1, ENPP2, EPRS1, EPS8L2, ESD, ETF1, FAH, FAM3C, FLNC, GAS6, GFPT1, GJA1, GRHPR, GSTK1, GSTO1, HEBP2, HEXB, HK2, HMGN2, HSPA5, HSPB1, IARS1, ICAM1, IGFBP5, IL18, IMPA1, IMPDH2, ITGAV, ITIH3, ITM2B, KPNA1, KPNB1, LACTB, LGALS1, LGALS3, LSM8, LTBP2, LTBP4, MACROH2A1, MAMDC2, ME2, MGST2, MINPP1, MMP9, MSH2, MTPN, MYO1F, NASP, NME1, NNMT, NPC2, NRAS, NUCLEOLIN, NUP155, OPTN, PAFAH1B2, PAICS, PCNA, PDCD5, PDCD6, PGM1, PGRMC1, PLAT, PLTP, POLR2B, PRDX1, PSMA4, PSMA5, PSMB1, PSMB3, PSMD11, PSMD3, PVR, RAB10, RAB5C, RAC1, RACGAP1, RALBP1, RAN, RBMS2, RETSAT, RNASE4, RNASET2, RNH1, RPL7A, RPS5, RUVBL1, S100A11, SCARB2, SCYL1, SDAD1, SERPINE1, SERPINE2, SERPING1, SF3B1, SF3B3, SFPQ, SLC4A4, SNX6, SOD1, SOD2, SORD, SPON1, SRP72, TCP1, TFPI2, THBS2, THY1, TNPO1, TOMM70, TPBG, TPM3, TYMS, UGDH, UROD, USP14, VASP, VCP, XPO5, XRCC5, YWHAH, YWHAZ
Column: EMMM-15-e17907-s015.xlsx-Sheet1-Unnamed_13
Caption: nerves (180 days), were previously reported as SASP‐related genes (Fig EV2A and B, Dataset **EV3**)  Dataset EV3  Click here for additional data file

Genes (137): ABR, ACADM, ACTR2, ADD3, AGRN, AOC3, APP, ATP6V1B2, BST1, C1QBP, C7, CAND1, CASP3, CCT3, CD59, CDH13, CHORDC1, CLIC1, CLTA, CLU, CNDP2, COL18A1, COL7A1, COX5B, CST3, CTSB, DNAJB1, ECH1, EEF1G, EIF4A2, EIF4E, EIF4EBP1, ELAVL1, ENPP2, EPRS1, EPS8L2, ETF1, FAH, FBL, FBLN1, FLNC, GFPT1, GJA1, GPX3, GRHPR, GRN, GSTO1, GSTT1, HSPB1, IARS1, ICAM1, IGFBP5, IL18, IMPDH2, IRF5, ITGB1, ITIH3, ITM2B, KPNA1, LACTB, LDHA, LGALS3, LGALS3BP, LMAN2, LTBP2, LTBP4, MACROH2A1, MAMDC2, MDH1, MFGE8, MGST2, MINPP1, MMP9, MPST, MRPS5, MSH2, MSN, MYO1F, NASP, NNMT, NUCLEOLIN, PC, PDCD5, PDLIM7, PGD, PGM1, PGRMC1, PLOD1, PLTP, PMPCA, POLR2B, POR, PPP1R14B, PROCR, PSMB1, PSMD11, PSMD3, PTBP1, PVR, RAB10, RBMS2, RETSAT, RHOC, RNASE4, RNASET2, RNPEP, RPL7A, RPS5, S100A11, SCARB2, SCYL1, SDAD1, SDHA, SERPINE1, SF3B1, SF3B3, SH3BGRL3, SOD3, SORD, SPON1, TCP1, TFPI2, TGFB1, THBS2, THY1, TNPO1, TOMM70, TPBG, TPM3, TRIP10, UGDH, USP14, VASP, VCP, WARS1, XRCC5, YWHAZ
Column: EMMM-15-e17907-s015.xlsx-Sheet1-Unnamed_14
Caption: nerves (180 days), were previously reported as SASP‐related genes (Fig EV2A and B, Dataset **EV3**)  Dataset EV3  Click here for additional data file

Genes (268): A2M, ABR, ACADM, ACP6, ACTR2, ACTR3, ADD3, AGRN, AHCY, AKR1A1, ANXA2, ANXA6, AOC3, APEX1, APP, ARCN1, ARPC1B, ARPC2, ARPC5, ATIC, ATP6V1B2, AUH, B4GALT1, BASP1, BST1, C1QBP, C7, CALR, CAND1, CARS1, CASK, CASP3, CASP6, CBX5, CCT2, CCT3, CCT6A, CCT8, CD44, CD59, CD81, CDC5L, CDH13, CFDP1, CFI, CFL1, CFL2, CHORDC1, CKAP4, CLIC1, CLIC4, CLTA, CLU, CNDP2, COL11A1, COL12A1, COL14A1, COL18A1, COL7A1, COPB1, COTL1, COX5B, CST3, CSTB, CTHRC1, CTSB, DDAH2, DDX1, DNAJB1, DPP7, ECH1, EEF1E1, EEF1G, EFEMP2, EIF4A2, EIF4E, EIF4EBP1, ELAVL1, ENPP2, EPRS1, EPS8L2, ERP29, ESD, ETF1, FAH, FAM3C, FAP, FBL, FBLN1, FBLN5, FBN2, FLNC, GAS6, GFPT1, GFRA1, GJA1, GPX3, GRHPR, GRN, GSTK1, GSTO1, GSTT1, HEBP2, HEXA, HEXB, HK2, HMGN2, HSPA5, HSPB1, IARS1, ICAM1, IGFBP5, IL18, IMPA1, IMPDH2, IRF5, ITGAV, ITGB1, ITIH3, ITM2B, KPNA1, KPNB1, LACTB, LDHA, LGALS1, LGALS3, LGALS3BP, LMAN1, LMAN2, LSM8, LTBP2, LTBP4, MACROH2A1, MAMDC2, MDH1, ME2, MFGE8, MGST2, MIF, MINPP1, MMP9, MPST, MRPS5, MSH2, MSN, MTPN, MVD, MYH10, MYO1F, NASP, NES, NME1, NNMT, NPC2, NRAS, NUCLEOLIN, NUP155, OPTN, OSTF1, PAFAH1B2, PAICS, PC, PCNA, PCOLCE, PDCD5, PDCD6, PDLIM7, PFN2, PGD, PGM1, PGRMC1, PIGK, PLAT, PLOD1, PLTP, PMPCA, POLR2B, POR, PPIA, PPP1R14B, PRDX1, PRDX2, PRKAR1A, PRKRA, PROCR, PSMA2, PSMA4, PSMA5, PSMB1, PSMB3, PSMC2, PSMD11, PSMD2, PSMD3, PTBP1, PVR, QPRT, RAB10, RAB5C, RAC1, RACGAP1, RALBP1, RAN, RBMS2, RETSAT, RHOC, RNASE4, RNASET2, RNH1, RNPEP, RNPS1, RPL7A, RPS5, RRM2, RUVBL1, S100A11, S100A4, S100A8, SCARB2, SCYL1, SDAD1, SDF4, SDHA, SERPINE1, SERPINE2, SERPING1, SF3B1, SF3B3, SFPQ, SH3BGRL3, SLC4A4, SNX6, SOD1, SOD2, SOD3, SORD, SPON1, SRP72, STARD3NL, TALDO1, TCP1, TFG, TFPI2, TGFB1, THBS2, THY1, TIMP1, TNPO1, TOMM70, TPBG, TPM3, TRIP10, TSPAN3, TXNL1, TYMS, UCHL1, UGDH, UROD, USP14, USP5, VASP, VCP, VPS35, WARS1, XPO5, XRCC5, YWHAH, YWHAZ
Column: EMMM-15-e17907-s015.xlsx-Sheet1-Unnamed_18
Caption: nerves (180 days), were previously reported as SASP‐related genes (Fig EV2A and B, Dataset **EV3**)  Dataset EV3  Click here for additional data file

Paper: PMC10701627
